Paper: PMC8508418
Source: Rummagene, which extracts columns of genes from supplementary tables. Genes are given as human symbols even where the study used another organism, and not in the table's order.

Column: cancers-13-04814.nxml--Surface_Marker
Caption: meanwhile, the surface markers expressed on CSCs can also be expressed on normal cells (**Table 2**)  Surface markers expressed on the CSCs could also be expressed on the normal organs/cellsCD44CD29CD54CD123ALDHCD73
Genes (5): CD44, ICAM1, IL3RA, ITGB1, NT5E
